Paper: PMC11489551 (part 2 of 2)
Gene lists read by software from the paper's tables and supplementary files (Rummagene). Names were converted to human gene symbols, whatever the organism studied; row order is not kept.

Column: mmc4.xlsx-all_cells-gene
Genes (1144): EIF3J, PLCD3, NDUFS5, CD55, STIM2, RPL10A, GFPT1, ZC3H12B, RAP1GAP2, MAP4K5, ARHGAP24, S100A16, RPS27L, NCOA2, MCF2L, EIF5B, TPT1, RAN, ZFP36L2, SYBU, PPIA, RBM26, SLIRP, CFL1, RICTOR, PLAUR, NACA, RAD51B, ZSWIM6, YPEL5, ANKRD10, WDR7, TARS3, MUC17, CLASP2, BTBD9, BACE2, PHLDA2, EIF5A, EIF6, EFNB2, NOP56, SLC25A16, ANKIB1, DENND1B, RRM2B, SIPA1L2, ETNK1, VIL1, VWA2, RPL18A, HSP90AA1, HES1, SPATA13, SPATA18, ODC1, SLC7A11, HMGA1, SENP6, LMO7, MAGI3, CAPN2, FMO5, ACTR3C, ZNF91, UBE3D, SUPT3H, BCKDHB, SYNE2, RPL28, DDB2, SCLT1, TDRD3, TP53INP1, C6orf132, CMPK1, MDM4, TRAPPC8, TNIK, TBC1D16, GTPBP10, ATF7IP, ADIRF, ROCK1, SPATA6, DOCK1, FHIT, CABLES1, PPDPF, NFIA, PSPC1, CHD9, RAB40C, TSPAN3, TMEM144, GRHL2, MBNL2, MRE11, ATOSA, VPS36, ARHGAP12, MECOM, RPL37, RPL11, ALPK1, TFF3, HIPK2, APBB2, HNRNPH1, ZNF608, EDF1, EIF4A1, PDS5B, PPP6R3, SOX9, RPL29, FBXL20, SLC26A9, COL17A1, LRBA, WDR70, AREG, DGLUCY, IER2, ARHGEF10L, MRPS21, KMT2C, SNX13, ATP5PD, PTBP2, DMTF1, NAALADL2, ABCA5, PRELID2, ITM2B, GPI, PBX1, TRA2A, CASTOR2, UQCRQ, CIB1, STIL, RPS15A, CIAO2B, TACC1, LGR5, H1-5, SNX14, DDX17, ATF7IP2, POMP, PLEC, UBE2W, CDCA7, MIPOL1, MARCHF7, EEF1B2, RPS28, SLC25A3, BBX, NEK7, ASH1L, PPM1B, WRN, BMPR1A, SP3, JARID2, PLA2G4A, LNX2, WDFY2, BOP1, PLEKHS1, DMXL1, FBXW8, GOLM1, S100A6, TIAM2, ALS2, CNNM2, CERS6, CD2AP, TOMM6, SCAF8, XYLT1, TACSTD2, INO80C, UBA52, CFLAR, JMJD1C, FOXO3, PERP, ZNF609, MYO1E, FXYD5, MBD5, GPATCH2, SLC39A4, MAGI1, STX3, RFX3, IL1RN, LAD1, ANKHD1, ASCC3, BMPR2, FAU, GSTP1, TAGLN2, DNAJC1, GPHN, DECR1, FNIP2, MT-ATP8, ATP10B, BAZ2B, INPP1, TNFRSF12A, PIGR, MRTFB, NHLRC3, GUK1, C21orf58, PELI1, CALB2, SRPK2, COP1, LAMA3, TBCA, RPS26, ARHGAP6, ATXN1, JUND, PDZD8, VEGFA, ITFG1, HSPB1, OPHN1, FOSL1, SLC25A5, TMEM163, PRKCI, EGR1, NDUFB9, PHF21A, UQCRB, H2BC7, PEAK1, CADM2, RPL36A, PDE7A, GAS6, FASN, ARHGEF28, SHANK2, PHACTR2, FUT9, RPL17, PCMTD1, RBPJ, KLHL24, VMP1, CDKAL1, COBLL1, SLC40A1, LARGE1, ARID1A, HNF4G, ICA1, RPS27, GABRB1, IMMP2L, ZC3H3, SOS1, PITX1, PER3, NUMB, RPL22, KANK1, KDM6A, SLC25A33, MT1X, FOCAD, MPZL3, LYPLAL1, DENND4C, DACH1, COX6C, SLC6A8, PACS1, HERC1, DLG1, CCDC14, NDUFC1, APP, MAP7, RACK1, NT5DC1, RPL7A, RPS12, PDS5A, PA2G4, MIF, PTPRK, BCAP31, BTBD3, DSG3, SLC19A2, CDK19, CHN2, ATP5F1D, RPL32, CASZ1, RPS7, ZNF10, HNRNPAB, RPL30, RBM12B, TNS3, MMS22L, ARID1B, AP3B1, BHLHE40, TNRC6B, VILL, HDAC8, FBXL17, UCP2, PUM2, PRIM2, ZNF292, MYL6, RPL26, RPLP0, PRKCA, INSIG1, KRT19, KIAA0040, PGCKA1, BPTF, MID1, SRGAP3, HMGN3, ECHDC2, ITPR2, NCKAP5, CEP192, RPS27A, FOXN3, FOXP1, NEDD4L, FNIP1, CA13, SF3B1, RPS25, CTSE, RPL39, TMEM117, PROCR, PPM1L, CEACAM6, CSTB, WSB1, PNPLA8, ELF2, ID3, ATP5MK, SACK1B, H2AC6, ZMAT3, WDPCP, RPL37A, GPRC5A, GRAMD2B, ZNF518A, SPINK1, RPL6, CBFA2T2, PAWR, PIP5K1B, RPS8, CHRM3, COX5B, CDC37, RPL24, JDP2, RPL36AL, LIMK2, PCM1, S100A11, CDIN1, RAPGEF5, RPL27, RAVER2, COQ8A, RPL4, RPS2, CDK6, TMSB10, ANXA10, SLC9A2, YLPM1, XPR1, RFX7, DCDC2, CLDN7, PDXDC1, RFX2, ATP6V1H, S100A10, DDAH1, ATE1, DNMBP, SOCS3, ALDH1A1, RCOR1, CLDN18, H2BC18, CLIC1, MYOF, ADAM28, ME1, HSPG2, RIOK3, EHBP1, H1-4, RBM33, DEPTOR, FANCC, COX6A1, KRT15, ZNF326, EPC2, ALDOA, BRWD1, TCF12, LCORL, EZR, TUBB4B, RPS15, ELK4, FSD1L, METTL26, MBNL3, MBNL1, NR3C2, INPP4B, WDFY3, CYC1, EPHB2, GPBP1L1, ATG10, PARD3B, ATP5MC3, ABCD3, AKAP11, EPS8, MTDH, SCAMP1, SCML1, GALNT7, GOLGB1, MED13L, ZMYM4, MON2, LGALS3, PRKAB1, KITLG, ALDH3A1, DGKH, AVL9, EGFR, FAM110B, STXBP4, PARD3, TMEM51, CD24, CAPN8, EFCAB11, BNIP5, C19orf53, MAP1LC3B, CCDC171, NPSR1, IP6K2, KANSL1L, N4BP2L2, TTC6, PHLDA1, VPS41, LRRFIP1, ZNF678, ZNF407, TFDP2, ZDHHC20, CYP3A5, DDX21, VTI1A, ZNF195, BTRC, ZFP36, SUMF1, POLR2J3, RPL22L1, TRAK1, DAPK2, MT-ND1, ANKRD36C, RPS29, NFATC2, H2BC5, ARID2, SESN1, RB1CC1, FDPS, PHIP, SPIDR, RRP12, TOB1, NCOR1, WWP1, AKAP9, ZBTB20, CD164, GPX2, RPL5, SMAD2, RSRP1, METTL15, STAU2, RALGAPA2, TKT, PNRC1, CCDC200, GSK3B, CABIN1, ROMO1, ATP5ME, CHD6, FUT8, ESRP1, NUCLEOLIN, RPL35A, ABCC3, PDLIM1, CARD18, FGFR2, MLPH, ENO1, ADH1C, IL32, WEE1, FAAH2, RASAL2, GAPDH, ZFYVE16, NR6A1, TRPS1, LGALS4, COG5, KRT18, MED13, ORMDL1, CBX4, PER2, CACNA1D, OLFM4, LRIG3, KDM7A, HSP90AB1, ZSCAN31, ALDH7A1, TET2, MLXIP, EHF, TMEM141, DHRSX, SH3BGRL3, MARCHF3, RETNLB, SLC44A1, ANKH, DGAT1, HSPD1, PCCA, FLNB, KLK10, TRIM31, RC3H1, ATP13A4, DUS1L, PIK3C2G, SH3RF2, PTCHD4, ELOB, PTEN, EXOC6B, RCOR3, BRAF, LFNG, PYGB, SUCLA2, SPPL3, CLCN5, CCDC91, ARL15, RNF38, OSBPL9, ABHD17B, RABGAP1, TM4SF1, FAM120B, NDFIP2, RPL36, RASSF6, STAG1, AGPAT2, ZCCHC7, FAM169A, GATA6, WASHC4, RPL8, UNC13B, DIAPH3, CBR4, NEDD9, TTC13, AHNAK2, UMAD1, PSMB3, LRP6, AMBRA1, MUC20, RPL14, MGAT5, MYO6, TPI1, PTBP3, DBI, UBE2E3, NDUFA1, ZMYND11, ANKRD28, DNAJC15, SERPINB5, CDX2, GCNT1, RPS23, UQCR10, HNRNPDL, ITGB4, FRYL, ZNF644, HMBOX1, FBXO34, INPP5A, PIGN, G3BP2, PDCD4, MACROD2, HMGCS2, RERE, LRP5, RPL18, ALG13, AK3, NCK2, LRP8, POLR2L, ARGLU1, ARHGEF11, MNAT1, RPS6KC1, RPSA, SGMS1, GNAQ, NR5A2, MACC1, TANC2, TSGA10, TFF2, SETD2, WWOX, POLA1, RPL41, MT-ND3, TFF1, SMURF1, ZFAND6, SCAPER, COMMD10, RAB5IF, ZDHHC11B, RPS6KA3, GTF2I, HSPA8, TBC1D5, SS18, HECA, MAP2K6, PHF3, SPRR1A, SLC5A1, RALYL, NFKBIZ, H4C8, EXOC4, XRN1, AKR1B10, S100A14, SIK2, ATF7, CREBBP, TESC, PHLPP1, RNGTT, RBIS, NSD3, EZH2, FOXQ1, CCT3, NRARP, RPL23, TRIM24, TNRC6C, AUH, BBS9, LPGAT1, FNDC3A, GATAD1, HSP90B1, SLC16A2, CLINT1, SQLE, CEP350, RNF115, PRSS3, PCSK5, SERPINB1, SERINC5, TXNRD1, AEBP2, MIB1, SYNGR2, CD9, DOP1A, TOMM5, CASK, GOLPH3, ZBTB7C, FAM162A, TIA1, CD44, ATP5F1E, ACTN4, ANKRD12, CFTR, HHAT, ZNF117, UBC, EIF1, WWP2, RPS13, CCND1, TAFA2, LIMA1, CPD, AHNAK, RPL15, NDUFA3, GNPAT, SIK3, LAMB3, PFN1, MIA3, TPM3, PGK1, TPM4, GADD45A, DYM, SLC35E2B, TYMS, STRN, ARFGEF2, GOLPH3L, DMBT1, RPS14, PLCH1, MT-ND6, KCNJ3, PRELID1, NIPBL, MKLN1, MGST1, ZNF736, RB1, PPM1H, STXBP5, CHKA, ANXA2, FGD4, ANXA1, STK3, AMACR, TNFRSF11A, DUSP16, ARID4B, JPT1, AURKAIP1, SLC38A11, PHB1, ONECUT3, PTPN4, RPS17, ZNF638, SRSF1, DCAF6, ARHGEF7, ATXN7L1, TMPRSS2, SLC12A2, SFN, BCAS3, GNG5, TXN, TBCK, SH3BGRL2, SH3YL1, LYZ, ITGB8, PPIB, STAG2, CADPS2, DPH6, MRPL52, PAN3, PUM3, MICU1, ARFIP1, SRM, RELCH, PTMA, OXR1, ASTN2, PRLR, MYO10, INTS7, POGZ, H1-0, CBLB, CALM2, ACTB, SPG11, HSPA1A, TPCN1, ZNF519, TMA7, H2AC11, DUSP10, STX8, ABCC5, WNK1, ETS2, ENC1, CCDC7, ENAH, SLC22A23, RAB10, RAPGEF2, CAPRIN2, ATP5MJ, P4HB, FAM111A, INTS8, CTNNA3, IRF2BP2, NLK, ARB2A, ZFHX3, PHF14, GLIS3, SEC61G, CDK8, ID1, RIC1, H3C2, LRRC28, MEIS2, SLC38A2, FTL, RPL19, NFAT5, ZFPM1, IVNS1ABP, USP9X, FGGY, NPM1, CYB5B, UQCRH, CAMK2D, CCSER2, CCNT2, PACSIN2, KRT6B, NME7, COG6, SMAD5, NOP10, H1-2, NF1, TUBGCP3, RPL35, TFPI, TIMM8B, ARIH1, KLF2, BRIP1, SEMA4B, PRR13, NME2, TNRC6A, PRDX1, NT5C, CHCHD2, SNRPD2, TSC22D1, CCNY, TMPO, NCOA1, SDK1, MAP3K2, MYBPC1, OSBPL10, KIF16B, FHIP1A, SLC39A14, MRPL12, MYL12A, TUBA1C, ATAD2, S100A4, RPL38, MOB3B, TENT2, SAMD12, PFDN2, ETV6, ZNF124, ABI1, HSPE1, VPS13B, ROR1, RALGAPA1, LDHA, ELAPOR1, S100P, MRTFA, H2AC15, CIT, CEMIP, RPS4X, USP54, WAPL, MGMT, COX7B, KMT2E, PPP1R12B, SEMA6A, HS2ST1, RPS24, SPATA6L, NME1, ARHGEF38, CERT1, SH3BP4, MAPK8, EPB41L5, RPL12, EPHA2, RAC1, NDRG1, UBB, CHD9NB, SERPINB6, CCSER1, ARID5B, UQCR11, KRT8, C19orf33, LNX1, RPS21, NOS1AP, NSMCE2, REG4, LMNA, TRAF5, IER3, JUNB, RPS3A, STARD13, ARHGDIA, ATP9A, TUFM, PRKN, PTPRN2, MFN1, KDM3B, AGR3, HBP1, STRN3, ERBIN, SCD, PPP1R15B, TEX14, TEX9, MAP3K13, PDE8A, ANK3, CEACAM5, ZNF75D, CADPS, ZKSCAN1, ZNF280D, ADNP, CA3, UBL5, CENPP, ATP5MC1, SUCO, LDLR, FAF1, LSAMP, ACTG1, EXT1, MAML3, NRIP1, TMEM87A, MAP3K20, LRIG1, SSH2, TOX3, SH3RF1, PCDH7, GMDS, LPCAT4, LRCH1, NDUFAF6, SULT1C2, RETREG1, FNBP1L, RHOU, GFM2, USP3, GALNT11, PDSS2, EMP1, SRSF4, RPL31, UBE2H, NFIB, DSE, ASPM, PLCB4, MAP2K5, FABP1, SMAD4, ELF1, TIPARP, TXNDC17, SLC4A4, TNKS, CEMIP2, RALGPS1, PDK4, APPL2, ZMIZ1, ACADVL, SNRPG, PIK3R3, KIAA1328, RPS3, VDAC2, TCAIM, MUC13, RPAP2, PIK3R1, MYL12B, CLASP1, SRSF10, EEF1D, PTK2, CLDN4, ZNF148, ITGA2, ARHGEF12, ARHGAP32, PKM, BARX2, BTG2, RHOF, ACIN1, TPD52, TM9SF2, JAK1, FBXO32, FARP1, ASCL2, KANSL1, PDE3B, WLS, RPS5, H4C5, GAB1, RABGAP1L, RPL23A, ATP5MF, DYNLL1, EEF1G, CRY1, REV3L, C2CD5, TARBP1, ESCO1, SNU13, MT-ATP6, ARPC1B, ELP4, CLMN, PHKB, IGF1R, BICRAL, H2AC20, RSRC1, MDM2, PLEKHA5, DDIT4, TNS4, MAPRE2, CHCHD10, YBX3, RPL10, DYRK1A, TSPO, RPL34, ARFGEF1

Column: mmc4.xlsx-cluster_1-gene
Genes (800): CAMKMT, WWOX, PPP6R2, DEPTOR, SIPA1L2, KRT8, RPL10, CHRM3, YBX3, OXR1, CDCA7, PDE7A, LAIR2, MYO6, DENND4C, NAALADL2, S100P, CDK6, SPINK1, C21orf58, RPS19, KANSL1L, PPIA, RPS3, VPS13B, DVL1, PRKCA, VIL1, ETV6, ELP4, ZFP36, SEC61G, BLVRB, CALM2, RPL28, BPTF, TOMM5, RALYL, ACER2, PCMTD1, MOGAT3, OAS1, ARIH1, LLGL2, FGFR2, ETS2, ACBD6, MAP2K5, NR6A1, RETREG1, PRR13, RPL29, FILIP1L, RPL35, TNS3, CASZ1, MRPS21, SSBP1, SLCO5A1, ITGA2, RBM6, IRF2BP2, RPL37, CTSE, ABHD17B, ZFAND6, CRY1, PROCR, MT-ATP8, EIF3J, PAN3, BBS9, NFATC2, ODC1, PLCB4, PARD3, MUC13, SMURF1, SIK3, STK39, NDUFB1, ZKSCAN1, ASCL2, MYBPC1, SAMD5, PACSIN2, CCT3, PDLIM7, WDPCP, PSMB1, SSH2, TRA2A, RPS8, PTMA, SEM1, RABGAP1L, SERPINB1, ACTG1, LETM2, NOP16, CCT8, MYEOV, EXT1, RASSF6, ENC1, NFIB, MRPL55, CTBP2, ATF3, RBIS, COP1, FOXP1, ARGLU1, MCF2L, TTC17, VDAC2, CBFA2T2, ATXN7L1, MYO10, H2BC7, S100A14, CHD9, ZC3H12B, POLR2L, HDAC8, SRM, LGALS4, SNRPF, FOXQ1, HMGCS2, TUBA1B, TRAPPC5, RPL14, SLIRP, SLC25A33, LGR4, LMTK2, ALDH3A1, INKA2, H3C4, COG5, SOCS3, R3HDM2, PLCH1, RPS4X, SPIDR, G3BP2, MALL, ANXA2, PRLR, UBE2M, SPRR1A, CTNNA3, IER3, DDAH1, PLEKHA5, ADIRF, TACSTD2, RPL18A, BIRC6, CEACAM5, RPS29, TMEM87A, KLK11, MACROD2, FARP1, BTBD9, ULK4, BICRAL, LDHA, JMJD1C, RPL35A, TP53INP1, PLEKHA6, MAML3, PLCD3, DNAJC15, INO80C, AP3B1, TPCN1, BOP1, EPS8L1, GABRB1, TXN, FABP5, TFF1, DDX17, CABIN1, GNAQ, LPP, NEDD8, ETNK1, SUB1, RPS11, PDK4, SH3BGRL3, ARID1B, RAC1, C19orf33, FHIT, PBXIP1, FBXL20, SPPL3, CDX2, FDPS, GUK1, SEMA4B, SH3BGRL2, MYO1D, CPD, ZMIZ1, WDR7, BTBD3, ZFP36L2, GALNT7, RPL27A, LAMB3, MRPL52, CD44, CIST1, CA9, MTFP1, PER3, FRYL, MAP1LC3B, RPL24, TRAK1, LGR5, KRT15, COX7B, RERE, MDM2, NRIP1, ATP5MJ, ITPR2, CA3, NSMCE2, ENO1, RC3H1, RACK1, KLK10, SCD, ELF1, CD2AP, EIF5A, UBA52, NPSR1, DDIT4, ANKRD10, HERC1, ATP5MF, MYL12B, MMP1, CERS6, EGR1, RPS2, BMPR1A, SLC38A11, EPHB2, LAD1, H2AC16, RHOF, PUM2, MED13, DACH1, IMMP2L, P4HB, CMIP, SLC39A4, NHP2, UBE2H, ARHGAP6, KDM2A, MYL6, TEX9, PLAUR, ARID5B, METAP2, RPS27, CEMIP, SQLE, TFF2, TRIM15, YPEL5, PARD3B, KLF2, PPP1R15B, FBXO34, UBL5, UBB, DGKH, PHACTR2, PTCHD4, DMBT1, ATF7, ROR1, TXNDC17, RPL3, ZSCAN31, REG4, CEACAM6, CAPN8, TKT, CADPS, HSPA8, H1-5, FAM120B, TIMM8B, RALGAPA2, SENP2, AHNAK, NDUFAF6, CMPK1, NEDD9, PLEKHS1, S100A11, GRHL2, H3-3B, PHLDA2, EIF4A1, RETNLB, GAREM1, NDUFA3, STARD13, KANSL1, RFX7, FAM162A, RPS21, ATG7, ANGPTL4, NUCLEOLIN, PBRM1, LAMA3, PNRC1, PRKN, ADH1C, RPL32, DYNLL1, BCAP31, IL1RN, CEP192, EPS8, CHCHD2, AGR3, FGD4, KLHL24, ROMO1, GMDS, NR1D2, S100A16, RNF19A, HSPB1, FBXW7, DAPK2, NDUFS5, SPATA13, TFF3, TMA7, ID1, METTL26, DRC8, PRDX1, SHANK2, ELOC, MED13L, CD24, RPS23, PDE4D, LRIG1, GJB3, RASAL2, MLXIP, RPL38, DLG1, EIF1, FTL, RPL4, RPS25, STIL, HES1, MAP3K20, COTL1, ATP5ME, NCOR1, TAF15, CHD9NB, SYNGR2, TUBA4A, TAOK1, RAN, ITFG1, AGPAT2, MRPL12, PHLPP1, ARHGAP32, YWHAZ, ACADM, COBLL1, TRIM31, PTK2, TMEM117, RNF38, HSPA1B, S100A6, SREBF2, MARCHF3, RAB5IF, RRP7A, FAM110B, RABGAP1, CLIC1, RPL12, CAMK2N1, RPS13, HSP90AB1, UBAC2, CREBBP, LGALS9, SYBU, GAPDH, SLC12A2, SPTBN1, ATP5MK, FBXW8, ABR, DSG3, NME1, KRT18, WDFY3, SAMD12, ENAH, ALDOB, SULT1C2, SCAMP1, PIK3C2G, H4C4, TRAPPC9, KRT7, SLC16A2, VWA8, GOLPH3L, ZNF292, HSPA1A, POMP, CNTD1, RPL36AL, PIK3R3, PDE8A, MT-ND1, ASH1L, PA2G4, GATA6, RAB11FIP1, DNAJC1, RBM39, ANXA1, APP, ANKRD37, CAPG, CSTB, TMSB10, RPL5, H1-4, RERGL, TMEM67, MACC1, GTF2I, TNFRSF21, TESC, EMP1, PPP1R14B, FUT8, CHCHD10, CD164, RPS15, PITX1, PGAM1, CDKAL1, SLC6A8, INPP1, PELI1, RPL36, MGAT5, S100A13, SNRPG, RPL37A, FOXN3, BARX2, APBB2, PRSS3, ATG10, FTH1, GPI, SFN, RPS26, DHRS9, PIM1, RPS18, CARMIL1, BNIP5, ACTB, BCAS3, CHN2, ANKRD12, MTLN, ITGA6, PHIP, SLC3A1, SERINC5, NSD3, JPT1, GSTP1, RPL23, RPS28, AURKAIP1, ESR2, SULT2B1, JDP2, NR3C2, CDKN2A, SLC16A3, LIMA1, CHKA, MARK3, BTG2, TIPARP, OLFM4, PGK1, TBC1D16, ABCC5, TSPO, ARHGDIA, RPL39, COQ8A, CUX1, SLC40A1, MUC20, RPL10A, PTPRK, PBX1, SENP5, MUC17, SOX9, EVI5, TOB1, XPR1, ASCC3, CLDN4, GOLM1, CIB1, MBNL2, MT-ND3, NCOA7, LPIN2, MSI2, ANXA10, SESN1, WEE1, CFL1, CCND1, CBX4, CLTB, CEMIP2, ID3, TBC1D5, NFKBIZ, PCCA, EEF1B2, NPM1, SETD2, NDUFA1, VMP1, MT-ND2, AHNAK2, SLC5A1, CADPS2, AMBRA1, FLNB, ATOSA, MYL12A, RPL17, TOMM6, JUNB, PFN1, TBCA, KRT6B, TMEM131, SLC39A11, LARGE1, TPM4, INPP4B, FARS2, RPL22, LIMK2, MAGI1, TNRC6B, CCSER1, ZCCHC4, SERPINB6, RFX2, FOXK2, RHOC, IGF1R, CDC42BPA, ZSWIM6, AREG, TCF4, ANK3, CALB2, RPS27L, ZDHHC20, STK3, S100A4, H1-3, PRELID1, PPP1R12B, USP34, IL32, EHF, PABPC1, DSE, ATP5F1D, RPL8, POLR2F, ZCCHC7, ZC3H3, PHB1, FUOM, RHOU, NFAT5, NME2, ITGB8, ACTN4, FASN, COPS9, TUBA1C, GATAD2B, CPEB3, SRPK2, BRAF, SEMA6A, AUP1, INSIG1, TNFSF10, CAMK2D, RPL31, ELAPOR1, TNFRSF12A, MT1X, GSTO1, PER2, TMEM141, NDRG1, TMC5, SRGAP3, IER2, MIF, CASK, UBC, RPL11, RPL27, PTEN, TUBB4B, GLIS3, UBR5, KDM3B, PKM, C1QBP, HPDL, MT-ATP6, FUT9, NOP10, BHLHE40, STAG1, CFAP210, RPL34, ALDOA, H4C5, MTUS1, TAFA2, EXOC4, DECR1, NFIA, HNF4G, ARL15, HECA, TPD52, AGAP1, FABP1, WWP1, GPX2, SRSF10, CDC37, RPS12, SNX13, UCP2, PFDN2, PSME2, SMYD3, KLK8, GAS6, LLPH, HSPD1, TMT1B, RPL13A, RPLP0, CDK8, C11orf86, ATP5MC3, TAGLN2, ITM2B, FBXO32, BAZ2B, JUND, ATP5PD, RB1CC1, ATP8B1, RAB10, ZNHIT1, RPL36A, PTPN12, DGAT1, FGGY, FAU, ZBTB20, NF1, RPS14, MEIS2, JARID2, RPL6, MT-ND6, TCF7L2, CHD6, TPI1, PIP5K1B, ZFPM1, FAM169A, HSP90AA1, ALDH1A1, NDUFB9, LGALS1, IVNS1ABP, ITGB4, VILL, TM4SF1, NACA, TNS4, SEMA3B, MIPOL1, SYNE2, SIPA1L1, MAP2K6, MBD5, MGST1, RPL30, FAF1, PTPRN2, RPL26, WWP2, RPL41, MMP28, ARHGEF28, CIAO2B, PDZD8, HSPE1, GPRC5A, TRAF5, CAVIN3, S100A10, H3C11, AMACR, KRT6A, ARHGEF11, ATP5MC1, GNG5, MBNL1, RFX3, PSMB5, PSMB3, AKR1B10, LDLRAD4, GPHN, PERP, TAOK3, ALDOC, REV3L, ANKRD17, LRBA, NCOA2, SNU13, MECOM, RRAS, KRT19, NEDD4L, RAB40C, RPS6KC1, ELOVL1, PHACTR4, POLR2J3, TCF12
